Source: Rummagene, which extracts columns of genes from supplementary tables. Genes are given as human symbols even where the study used another organism, and not in the table's order.

Genes (14): GYG1 IRAK3 KCNMA1 SPATS2L S100A12 PPP1R3B PLSCR1 PRRG4 CASP1 AQP9 GBP2 CLEC4D TNFSF10 IFNG
Column: IANN_56_2416604.nxml-Table_1-Name

Genes (40): PTPRB KCNQ5 CADM2 RNF144B KL GPM6A AQP9 ATCAY KLHL2 SLC7A11 MGAM SAT1 CYREN KCNMA1 FAM221B NRN1 PPP1R3B CDH6 SLC71A2 CLEC4D SMCO4 GBP2 COL19A1 IFNG GYG1 TSHZ3 EDIL3 PLSCR1 MKRN3 SPATS2L S100A12 ZNF578 RORA JCHAIN ANKRD22 TNFSF10 PRRG4 RGMA CASP1 IRAK3
Column: IANN_A_2416604_SM5436.xlsx-Supplementary_material_table_3-mRNA

Paper: PMC11497567
